Paper: PMC3123690
Source: Rummagene, which extracts columns of genes from supplementary tables. Genes are given as human symbols even where the study used another organism, and not in the table's order.

Column: v1.xml-Table_1-Gene_Symbo
Genes (29): RASAL2, IRX3, FNDC1, FOXL1, PNLIPRP1, TFAP2C, PITX1, MEGF11, INSRR, GSTM5, GBX2, POU3F3, NR2F2, CLIC6, EPHX3, BCL2L11, TBX4, SLC35D3, NKX2-5, FOXE1, LBX2, S1PR5, KLHDC7B, C21orf91, MT1H, MEIS1, SLFN13, LVRN, EN1

Column: v1.xml-Table_2-Gene_Symbol
Genes (7): LOXL1, FBXO17, FAM174C, PARVG, ARPIN, PHKG1, DOCK1
